Gene lists read by software from the paper's tables and supplementary files (Rummagene). Names were converted to human gene symbols, whatever the organism studied; row order is not kept.

Genes (5): TRPM2, TRPM7, TRPV6, TRPA1, TRPC5
Column: ijms-24-06665.nxml--Channels
Caption: move into the intracellular space through most TRP channels, which are also zinc permeable (**Table 1**)  Zinc-permeable and sensitivity of TRP channelsTRPM2TRPM7TRPA1TRPV6TRPC5

Paper: PMC10094935
